Paper: PMC11394851
Gene lists read by software from the paper's tables and supplementary files (Rummagene). Names were converted to human gene symbols, whatever the organism studied; row order is not kept.

Column: ijms-25-09170.nxml-Table_9-Common_Name
Genes (13): TNF, PTPN1, LCK, PTGES, ALOX5, PTPN2, EDNRA, FOLH1, MME, CCKBR, FKBP1A, PLA2G4B, P2RY12
